Paper: PMC11586327
Source: Rummagene, which extracts columns of genes from supplementary tables. Genes are given as human symbols even where the study used another organism, and not in the table's order.

Column: 12672_2024_1575_MOESM1_ESM.pdf-0-Unnamed_0
Genes (28): AIFM3 ANXA1 BGN BNIP3L CASP6 CAV1 CCNA1 CD2 EMP1 ERBB3 EREG ETF1 F2 F2R FASLG GCH1 GSN IGF2R LUM PDGFRB SATB1 SPTAN1 TGFB2 TIMP2 TNFRSF12A TSPO TXNIP VDAC2

Column: 12672_2024_1575_MOESM3_ESM.csv--id
Genes (7): ANXA1 CASP6 CD2 F2 PDGFRB SATB1 TSPO

Column: 12672_2024_1575_MOESM6_ESM.xlsx-S4_TCGA_riskDiff-gene
Genes (464): ACOXL ACP6 ACSL5 ACTA2 ACTC1 ACTG2 ACTN1 ADAM19 ADAM9 ADAMTS2 ADAMTSL4 AEBP1 AGR2 AHNAK ALOX5 ANGPTL2 ANLN ANTXR1 ANXA1 ANXA10 ANXA2 ANXA5 APCDD1L APOL1 APOL4 AREG ARHGEF4 ARL14 ARL4D ARSI ASPN ATF7IP2 ATP2B4 AXL B3GNT3 BAMBI BARX2 BATF BCAS1 BCAT2 BGN BHMT BMP3 BNC1 BTBD16 BTG2 C1S CALD1 CALML3 CALU CAPN2 CAPN5 CAPS CARD11 CASP14 CASQ1 CAV1 CAV2 CCDC80 CD109 CD248 CD44 CD96 CDA CDH3 CDK6 CEBPA CES1 CGN CHST11 CLCA2 CLDN23 CLDN4 CLIC3 CLIC4 CLIC6 CNGA1 CNN1 COL10A1 COL11A1 COL12A1 COL16A1 COL17A1 COL18A1 COL1A1 COL1A2 COL3A1 COL4A1 COL4A2 COL5A1 COL5A2 COL5A3 COL6A1 COL6A2 COL6A3 COL7A1 COL9A2 COPZ2 CORO1C CPA4 CPXM1 CRH CRISPLD2 CRTAC1 CRYAB CSPG4 CTHRC1 CTSE CTSH CTSK CXCL1 CYB5A CYBRD1 CYFIP2 CYP1A1 CYP2J2 CYP2S1 CYP4B1 CYP4F12 CYP4F8 DAPK1 DCN DEFB1 DEGS1 DEGS2 DENND2D DES DHRS2 DKK3 DPYSL3 DSC2 DSC3 DSG3 DSP DTX4 DUSP2 ECM1 EDNRA EFEMP1 EGFR EHD2 ELF3 ELF5 EMILIN1 EMP1 EMP3 ENTPD3 EPHB6 ERBB3 ERN2 F3 FAAH FABP6 FAM3B FAM3D FAP FAT2 FBN1 FBP1 FGD3 FGFBP1 FHL1 FILIP1L FKBP10 FLNA FLNC FN1 FOSL1 FOXA1 FOXQ1 FRMD6 FSCN1 FSTL1 FSTL3 FUCA1 FXYD4 GALM GAS1 GAS6 GATA3 GBP6 GDF15 GFPT2 GGT6 GJA1 GJB2 GLT8D2 GOLGA8A GOLT1A GPR15LG GPR160 GPR68 GPRC5C GPX2 GREM1 GRHL3 GSDMB GSDMC HES2 HMGCS2 HOXB5 HOXB8 HSD17B2 HSH2D HTRA1 HTRA3 ICA1 ID1 ID2 IDH1 IDUA IGF2BP2 IGFBP5 IGFBP6 IKZF3 IL20RB INA INHBA ISLR ITGA2 ITGA5 ITM2C JAG1 KLHDC7A KLK10 KLK5 KLK6 KLK7 KLK8 KRT1 KRT14 KRT16 KRT17 KRT19 KRT20 KRT4 KRT5 KRT6B KRT6C KRT7 KRT8 KRTAP5-9 LAMA3 LAMA4 LAMC2 LDHA LDLR LGALS1 LGALS4 LGALS9 LOX LOXL2 LTBP2 LUM MALL MAOA MARVELD1 MDK MFAP4 MFAP5 MMP1 MMP10 MMP11 MMP12 MMP13 MMP2 MMP3 MMP9 MRC2 MSN MSRB3 MT1E MT1X MT2A MXRA5 MXRA7 MYADM MYC MYEOV MYH11 MYL9 MYLIP MYLK NADSYN1 NID1 NNMT NT5E NXN OAT OLFML2A ORMDL3 OSMR OVGP1 PALLD PAM PAQR8 PCP4L1 PDGFRB PDLIM3 PDPN PGLYRP3 PHLDA1 PI3 PIGR PITX1 PKIA PKP1 PLA2G2F PLAU PLEKHA6 PLK2 PLS3 PODXL2 POF1B POSTN PPARG PPFIBP2 PPP1R14C PPP1R3C PRNP PRR15 PSCA PTGIS PTGS1 PTHLH PVALB RAB15 RAB31 REEP6 RGS2 RHBG RHCG RHOU RHPN1 RNASE7 RNF128 ROR2 RRAD S100A10 S100A2 S100A7 S100A8 S100A9 S100P SACK1A SBK1 SBSN SCEL SCNN1B SCNN1G SCUBE2 SELENBP1 SELL SERPINB13 SERPINB2 SERPINB3 SERPINB4 SERPINB5 SERPINB7 SERPINE1 SFN SFRP2 SH3GL2 SH3GLB2 SH3RF2 SHROOM1 SIGIRR SIRPA SKAP1 SLC14A1 SLC16A1 SLC25A10 SLC2A3 SLC30A2 SLC38A5 SLC44A3 SLC44A4 SLC7A5 SLC9A2 SLPI SNAI2 SNCG SOX7 SOX9 SPAG4 SPARC SPHK1 SPINK1 SPOCD1 SPON1 SPON2 SPP1 SPRR1B SPRR2A SPRR2D SPRR2E SPRR2G SPRR3 SRPX SSH3 ST3GAL5 SULF1 SULF2 SYT8 TAGLN TBX1 TBX2 TBX3 TEAD4 TESC TFF1 TGFB1I1 TGFB3 TGFBI TGM1 THBD THBS1 THBS2 THY1 TIMP2 TJP3 TLE2 TM4SF1 TM7SF2 TMC4 TMEM158 TMEM163 TMEM45A TMEM45B TMEM97 TMPRSS2 TMT1A TNC TNFAIP2 TNFAIP6 TNFRSF12A TNNC1 TNNI2 TNNT1 TPD52L1 TPM1 TPM2 TRAF4 TRAK1 TRAPPC6A TRIM31 TSPAN8 TTR TUBB6 UBD UCHL1 UCP2 UPK1A UPK2 UPK3A UPK3B VCAN VGLL1 VIM VSIG2 VSNL1 ZNF486 ZNF552 ZSCAN16
